Gene lists read by software from the paper's tables and supplementary files (Rummagene). Names were converted to human gene symbols, whatever the organism studied; row order is not kept.

Genes (71): AGTR1, ASCL2, BMF, C1QB, C5AR1, C5AR2, CCR5, CHAC1, COLGALT1, CREBBP, CXCR4, DMGDH, DTD2, EBI3, ESRRB, ETV4, ETV5, F2RL3, FAM167B, FGD3, GTF2H3, HLX, IL10RA, IL17RA, IRAK2, JADE2, JAK3, KLHL6, LAIR1, LAT2, LSMEM1, MAFB, MAFF, MAP3K13, MRPS16, MT1A, MTHFD2, MYBPH, MYO7A, NDUFB5, NPC1L1, NPFFR1, PABPC1L, PARVG, PIM3, PLA2G7, POLE, POU2F2, PRX, PSTPIP2, RAB6C, RBM47, RBM6, RCOR1, RHBDF2, RNASET2, RUNX1, SCIN, SERPINF2, SESN2, SIGLEC10, SLC11A1, SLC2A5, SLC36A1, SLC38A2, ST14, TENT4A, TLR2, TREM2, USPL1, VENTX
Column: CTM2-12-e692-s001.xlsx-Pairs_up-reg_miRNA-gene-Gene_Name
Caption: PD but no DE miRNAs (Figures 2B and 3B,D; Dataset 1 in the Supporting **Information**)  Supplementary Dataset 2—Differential results RNA sequencing Framework B plus interacting pairs (.xls)  Click here for additional data file

Genes (66): ADA, AGTR1, ALDH1A1, ARAP1, ASCL2, BMF, C5AR2, CCDC88B, CHAC1, COLGALT1, CREBBP, CXCR4, DMGDH, DTD2, EBI3, ESRRB, ETV5, F2RL3, FAM167B, GTF2H3, HCLS1, HESX1, HLX, IL10RA, IL17RA, IRAK2, JADE2, JAK3, KCNK13, LAIR1, LAT2, LRRC34, MAFB, MAFF, MAP3K13, MRPS16, MT1A, MTHFD2, NDUFB5, NPC1L1, NPFFR1, PARVG, PIM3, PLA2G7, POLE, POU2F2, PRX, PSTPIP2, RAB6C, RBM47, RBM6, RCOR1, RHBDF2, RUNX1, SCIN, SESN2, SIGLEC10, SLC11A1, SLC2A5, SLC36A1, SLC38A2, ST14, TENT4A, TLR2, USPL1, VENTX
Column: CTM2-12-e692-s001.xlsx-Pairs_down-reg_miRNA-gene-Gene_Name

Genes (27): ADCY5, ANO3, COX20, GBA1, GCH1, GNAL, KMT2B, LRRK2, MCOLN1, PARK7, PDGFB, PDGFRB, PINK1, PLA2G6, POLG, PRKRA, RAB12, RAB39B, SGCE, SLC20A2, SNCA, THAP1, TOR1A, VAC14, VPS13C, VPS35, XPR1
Column: CTM2-12-e692-s007.docx-1-Targeted_Sequencing_Gene_Panel_-_Evaluated_Genes
Caption: cohort (p‐value = .07209). These differences were not reflected in RNA library size (Table **S4**)  Supporting Information  Click here for additional data file

Genes (10): CREBBP, ETV5, GTF2H3, JADE2, POU2F2, RAB6C, RBM6, RCOR1, SLC38A2, TENT4A
Column: CTM2-12-e692-s007.docx-5-Validated_targets_-_mirTarBase
Caption: cohort (p‐value = .07209). These differences were not reflected in RNA library size (Table **S4**)  Supporting Information  Click here for additional data file

Genes (573): AAK1, ABCG4, ACLY, ACOT7, ACTC1, ACVR1B, ADAMTS2, ADARB1, ADD2, AHNAK2, AJUBA, AKAP12, ALDH1A1, ALK, AMIGO2, ANKEF1, ANKRD6, ANXA11, ANXA6, AP3B2, AP3D1, APBA1, APOL4, ARHGAP44, ARHGEF11, ARL6IP6, ARRDC4, ASGR2, ASS1, ATCAY, ATL3, ATP1A1, ATP1A3, ATP2B3, ATP2B4, ATP6V0A1, ATP6V1A, ATP6V1B2, ATP6V1C1, ATP6V1H, ATP8A2, ATRNL1, ATXN7L3, B3GALNT1, B3GALT1, B3GAT1, B4GALT6, BAG4, BAMBI, BARHL1, BASP1, BCL2A1, BEND5, BEX1, BSN, BTRC, C1orf216, CACNA1B, CACNA2D3, CACNB2, CACNB3, CADM3, CADPS, CALCB, CALM3, CAMK2D, CAMK2G, CAMKK1, CAPRIN2, CAVIN1, CCDC28A, CCDC77, CCL19, CCL4, CD82, CDC42EP1, CDH13, CDH8, CDK5R1, CDKN3, CDR2, CDS1, CEP170B, CEP55, CERK, CHRM2, CITED2, CKAP2, CLCN6, CLSTN3, CMAS, CMTM7, CNR1, CNTNAP1, COCH, COMT, CORO2A, CPEB3, CPNE4, CREG2, CTIF, CUX2, CYB561, CYBRD1, CYFIP2, CYGB, DAAM1, DACH1, DAD1, DCC, DCX, DDAH2, DDX17, DDX24, DDX3Y, DENND2D, DGKB, DHRS11, DIRAS3, DISP2, DLG3, DMTN, DNAJA4, DNAJC12, DNM1, DOK6, DZIP3, EEF1A2, EEIG2, EHD3, EID2B, ELAPOR1, ELAVL2, ELAVL4, ELOVL4, ENC1, ENG, ENO2, ENTPD3, EPDR1, EPHA5, EPHA7, ERAP2, FAIM2, FAM234B, FAM241B, FARSB, FAXC, FBXL2, FGF12, FGF9, FGFRL1, FIBCD1, FNTB, FOCAD, FOLR2, FOXQ1, FPGT, FRAS1, FRMPD4, FRRS1L, FRY, FSTL4, FTL, FXYD6, FYB1, GAB3, GABARAPL1, GABPB2, GABRA3, GALNT17, GALNT8, GDA, GDF7, GFOD1, GGT7, GJD2, GLIPR2, GLP1R, GLS, GLTP, GNA12, GNAS, GNB5, GNG13, GNG3, GNG4, GNG7, GOT1, GOT2, GPC3, GPI, GPR137B, GPR176, GPRASP3, GPRIN1, GPX3, GRAMD1B, GREM2, GRM1, GRM8, GSK3B, GSPT2, HAPLN1, HCN4, HECW1, HERC6, HK1, HOXA5, HPRT1, HS6ST2, HSDL1, HSPA12A, HSPA1B, HSPA4L, HUNK, ID1, ID3, IFIT2, IGLON5, IGSF3, IL13RA1, IL34, INA, INPP4A, INPP5F, IQSEC1, IRAG1, ITGB3BP, KATNB1, KCNA4, KCNB1, KCNC1, KCNC4, KCNJ3, KCNK3, KCNQ3, KCNQ5, KCNS2, KCTD12, KDM5D, KIAA0513, KIAA1549L, KIF21B, KIF3C, KIT, KLK10, KSR2, L1CAM, LBH, LHFPL4, LHPP, LHX4, LILRB2, LIMK1, LIN7A, LMTK2, LONRF2, LPAR1, LRP10, LRP8, LRRC2, LRRC38, LRRC75A, LRRN3, LRRTM1, LRRTM4, LSM11, LYN, MAFB, MAGED1, MAGEL2, MANEAL, MAP2K4, MAP3K20, MAP7D2, MAPK9, MAPRE3, MAPT, MCAM, MDH1, MEIS2, METRN, MGP, MICA, MLLT11, MMP24, MOAP1, MSC, MYD88, MYG1, MYH10, MYO1D, MYOM1, NAP1L2, NAPB, NBEA, NCALD, NCDN, NCEH1, NCR3LG1, NDEL1, NDRG3, NDRG4, NECAP1, NEFH, NELL2, NHS, NIT2, NKIRAS1, NKRF, NLRC5, NMI, NMNAT2, NNMT, NOS1, NPAS1, NPTN, NR2F2, NRBP1, NREP, NRG1, NRN1, NSF, NSG1, NSG2, NT5DC3, NUDT11, NXPH3, NXPH4, OCRL, OLFM3, OLR1, ONECUT2, OPCML, OPRK1, OSBPL10, OTP, PABPC1, PACRG, PAIP2B, PAK1, PAK3, PAM, PANX1, PAQR4, PAQR8, PARM1, PCNX2, PCP4L1, PCSK1, PCSK2, PCYOX1L, PDE1B, PDE4A, PDGFD, PFKM, PGM2L1, PHF24, PHLPP2, PHOX2B, PHTF1, PI4KA, PIK3AP1, PIK3CG, PIM2, PIR, PKM, PLA2G5, PLBD2, PLCB4, PLCL2, PLCXD2, PLCXD3, PLEKHA5, PLEKHG4B, PLSCR1, PLXND1, PNMA8A, PNMA8B, PPFIA4, PPP1R14A, PPP2R1A, PPP2R5D, PRC1, PRICKLE1, PRKCE, PRPF19, PSMD12, PSPH, PTAFR, PTDSS1, PTER, PTGER4, PTGFR, PTK6, PTPN3, PTPRN2, PTPRU, QPCT, RAB11FIP5, RAB15, RAB3A, RAB3C, RAB9B, RALGPS2, RAP1GAP, RBFOX2, RBM24, RDH13, REEP1, REEP2, RFK, RGS4, RIMBP2, RIMKLA, RIMS4, RIN2, RNF128, RNF41, RNFT2, RNMT, ROM1, RPL4, RPS12, RPS4Y1, RTBDN, RTN2, RUSC1, RUSC2, RWDD2A, S100A1, S100A8, S100B, S1PR5, SAMD4A, SAMD5, SAMSN1, SCAMP5, SCG2, SCN1A, SCN5A, SCN8A, SCN9A, SDHD, SELE, SELENBP1, SERPINA1, SEZ6, SEZ6L, SGSM1, SH3BGRL2, SHH, SIDT1, SIGLEC10, SIRT2, SLC16A5, SLC17A8, SLC1A5, SLC24A3, SLC25A12, SLC2A6, SLC38A12, SLC41A2, SLC4A10, SLC60A1, SLC67A2, SLC6A17, SLC7A11, SLC8A1, SLC8A3, SLC9A6, SLC9A7, SLF1, SLIT2, SLITRK3, SMAD6, SNAP91, SNCG, SNX10, SNX25, SORCS3, SOX17, SPATS2, SPINT2, SPOCK2, SPPL2A, SPRED1, SPRY2, SPRYD3, SPTAN1, SPTB, SRD5A1, SSTR3, ST8SIA2, STAC, STAT4, STS, STX1B, STXBP1, SUSD4, SV2A, SV2B, SV2C, SVOP, SYNGR1, SYNGR2, SYNJ1, SYP, SYT2, TACC2, TAGLN3, TBC1D8, TBC1D9, TBCB, TCAF1, TENM3, TESMIN, TIMP1, TJP2, TMBIM1, TMC3, TMEM132B, TMEM98, TNFSF13, TNFSF13B, TP53, TPGS2, TPRG1L, TRANK1, TRIM32, TRIM56, TRIP13, TRPC7, TSC22D4, TSPAN11, TSPAN13, TSPAN2, TSPYL1, TTC39A, TTC7B, TTC8, TTC9, TUBB2A, TUBB3, TUFT1, TUSC3, TYRO3, UBE2O, UBFD1, UCHL1, UNC80, UQCC1, VDAC3, VRK1, VSTM5, VWA1, WASF2, WDR54, WNT11, WNT4, WNT9A, WWTR1, XK, XKR4, XKR8, YWHAG, YWHAH, ZDBF2, ZDHHC22, ZMAT4, ZNF25, ZNF554
Column: CTM2-12-e692-s004.xlsx-Pairs_up-reg_miRNA_-_gene-Gene_Name
Caption: An extended table with all clinical information available for the subjects is presented in **Dataset 6 in the Supporting Information**  Supplementary Dataset 1—Differential results RNA sequencing Framework A plus interacting pairs (.xls)  Click here for additional data file

Genes (510): AAK1, ABCG4, ACLY, ACOT7, ACTC1, ACVR1B, ADD2, AHNAK2, AJUBA, AKAP12, AMIGO1, AMPH, ANKEF1, ANKRD6, ANO5, ANXA11, ANXA6, AP3B2, AP3D1, APBA1, APOL4, ARHGAP36, ARHGEF9, ARL6IP6, ARRDC4, ASGR2, ATCAY, ATL3, ATP1A1, ATP1A3, ATP2B3, ATP2B4, ATP6V0A1, ATP6V1A, ATP6V1B2, ATP6V1C1, ATP8A2, ATRNL1, ATXN7L3, B3GALNT1, B4GALNT1, B4GALT6, BAG4, BAMBI, BARHL1, BASP1, BCL2A1, BEX5, BSN, BTRC, C1orf216, CACNA1B, CACNA2D2, CACNA2D3, CACNB2, CACNB3, CALB2, CALM3, CAMK2D, CAMK2G, CAPRIN2, CAVIN1, CCDC136, CCDC77, CCL19, CD3E, CD82, CDC42EP1, CDH18, CDH8, CDK5R1, CDKN3, CDS1, CEP170B, CEP55, CERK, CHAT, CHRM2, CHRNA7, CITED2, CKAP2, CKMT1A, CLCN6, CLIP3, CLSTN3, CMAS, CNST, COCH, CORO2A, CPEB3, CPNE4, CREG2, CRMP1, CRYBA2, CTIF, CUX2, CYB561, CYBRD1, CYFIP2, CYGB, DAAM1, DACH1, DAD1, DBH, DCC, DCLK1, DCX, DDX17, DDX24, DDX3Y, DENND2D, DGKB, DHRS11, DLG3, DMTN, DNAJA4, DOK6, EEF1A2, EEIG2, EHD3, EID2B, ELAPOR1, ELAVL2, ELOVL4, ENC1, ENG, ENO2, ENTPD3, EPDR1, EPHA5, EPHA7, ERAP2, FAIM2, FAM234B, FAM241B, FARSB, FAXC, FBXL2, FGF14, FGF9, FGFRL1, FHOD3, FIBCD1, FNTB, FOCAD, FOLR2, FOXQ1, FPGT, FRMPD4, FRRS1L, FRY, FST, FSTL4, FXYD6, FYB1, GAB3, GABARAPL1, GABPB2, GABRA3, GALNT8, GDF7, GFOD1, GGT7, GJC2, GJD2, GLP1R, GLS, GLTP, GNA12, GNAS, GNB5, GNG3, GNG4, GOT1, GOT2, GPI, GPR137B, GPR176, GPRASP2, GPRASP3, GPRIN1, GRAMD1B, GREM2, GRM8, GSG1L, GSK3B, HAPLN1, HCN1, HCN4, HK1, HOXA5, HPCAL4, HPRT1, HS6ST2, HSDL1, HSPA1B, HSPA4L, HTR1D, HUNK, ID1, ID3, IFI30, IFIT2, IGLON5, IGSF3, IL13RA1, IL18BP, INA, INPP4A, INPP5F, IQSEC1, IRAG1, ITGB3BP, KATNB1, KCNA4, KCNB1, KCNC1, KCNC4, KCNE5, KCNJ3, KCNK3, KCNQ3, KCNQ5, KCNS2, KCTD12, KDM5D, KIAA0513, KIAA0825, KIAA1549L, KIF21B, KIT, KLHL29, KLK10, KLK7, KSR2, L1CAM, LHFPL4, LHPP, LIMK1, LIN7A, LMTK2, LONRF2, LRP10, LRP8, LRRC2, LRRC38, LRRC75A, LRRN2, LSM11, LYN, MAB21L1, MAFB, MAGEL2, MANEAL, MAP2K4, MAP3K20, MAPK9, MAPRE3, MAPT, MCAM, MEIS2, METRN, MGP, MICA, MMEL1, MOAP1, MUC3A, MYD88, MYG1, MYH10, MYO1D, NAP1L2, NBEA, NCALD, NCDN, NCEH1, NCR3LG1, NDEL1, NDRG3, NECAP1, NEFH, NEFM, NHLH2, NHS, NKG7, NKIRAS1, NKRF, NLRC5, NMI, NMNAT2, NNMT, NOS1, NPAS1, NPTN, NR2F2, NRBP1, NREP, NRG1, NSF, NSG1, NSG2, NT5DC3, NXPH3, NXPH4, OCRL, OLR1, ONECUT2, OPRK1, OSBPL10, PABPC1, PAIP2B, PAK1, PAK3, PAM, PANX1, PAQR8, PARM1, PCNX2, PCP4L1, PCSK1, PCSK2, PCYOX1L, PDE1B, PDE4A, PDGFD, PFKM, PGM2L1, PHLPP2, PHOX2B, PHTF1, PI4KA, PIK3AP1, PIK3CG, PIM2, PKM, PLCB4, PLCXD2, PLCXD3, PLEKHG4B, PLPPR4, PLSCR1, PLXND1, PNMA8A, PNMA8B, PPFIA4, PPP1R14A, PPP2R1A, PPP2R5D, PRC1, PRICKLE1, PRKCE, PRPF19, PSPH, PTAFR, PTDSS1, PTER, PTGER4, PTK6, PTPN3, PTPRN2, PTPRU, QPCT, RAB15, RAB37, RAB3C, RAB9B, RALGPS2, RAP1GAP, RBFOX2, RBM24, RDH13, REEP1, REEP2, RFK, RGS4, RIMKLA, RIMS4, RNF41, RNFT2, RNMT, RPL4, RPS12, RPS4Y1, RSPH4A, RTBDN, RTN2, RUSC1, RUSC2, RWDD2A, S100A1, S100A8, S100A9, S100B, SAMD4A, SAMD5, SCAMP5, SCN1A, SCN7A, SCN8A, SCN9A, SDHD, SELE, SELENBP1, SERPINA1, SEZ6L, SGSM1, SHH, SIGLEC10, SLC16A5, SLC1A5, SLC24A3, SLC25A12, SLC2A6, SLC38A12, SLC41A2, SLC41A3, SLC60A1, SLC67A2, SLC6A17, SLC7A11, SLC8A1, SLC8A3, SLC9A6, SLC9A7, SLF1, SLITRK3, SMAD6, SNAP91, SNCG, SNX10, SORCS3, SOX17, SPATS2, SPINT2, SPOCK2, SPPL2A, SPRED1, SPTAN1, SPTB, SRD5A1, SSTR3, STS, STX1B, SUSD2, SV2B, SVOP, SYN1, SYNGR1, SYNGR2, SYNJ1, SYP, SYT13, SYT2, SYT6, TACC2, TBC1D8, TBC1D9, TCAF1, TENM3, TESMIN, TIMP1, TJP2, TMEM132B, TMEM256, TMEM72, TMEM98, TNFSF13, TNFSF13B, TP53, TPGS2, TPRG1L, TRANK1, TRIM32, TRIM56, TRIP13, TRNP1, TSC22D4, TSPAN11, TSPAN2, TSPYL1, TTC39A, TTC8, TTC9, TUBB2A, TUFT1, TUSC3, TYRO3, UBE2O, UBFD1, UNC80, UQCC1, USP11, USP35, VAT1L, VSTM5, VWA1, WASF2, WNT4, WNT9A, WWTR1, XK, XKR4, YWHAG, YWHAH, ZDBF2, ZDHHC22, ZNF25, ZNF554, ZNF804A, ZNF821
Column: CTM2-12-e692-s004.xlsx-Pairs_down-reg_miRNA_-_gene-Gene_Name

Paper: PMC8797064
